Source: Rummagene, which extracts columns of genes from supplementary tables. Genes are given as human symbols even where the study used another organism, and not in the table's order.

Genes (21): GRIN2D, GFRA1, DNAJC6, RPRM, ZNF568, ZEB2, FLT3, ZNF671, HMX3, SFRP2, SFMBT2, ITGA4, RIMS2, KCNQ5, TRIM9, LRRC4, SLCO4C1, NTNG1, ZNF529, IRF4, MSC
Column: KEPI_A_2374988_SM7231.xlsx-Table_S3-Unnamed_2

Paper: PMC11249030
